Paper: PMC11625293
Gene lists read by software from the paper's tables and supplementary files (Rummagene). Names were converted to human gene symbols, whatever the organism studied; row order is not kept.

Column: mmc1.pdf-0-ALG9-IT1
Genes (41): AHCY, ALKBH7, APRT, AZGP1, B4GALT1, C19orf53, CBFA2T2, CCDC85B, CD320, CDK5RAP3, CIRBP, COX5B, DEGS1, DNPH1, EEF2, EIF3B, ERP29, ERP44, FAU, FLNB, GKN1, GLUD1, HOXB13, HSD17B6, HSP90AA1, HSPA8, IGFBP2, KIF22, KLK11, KLK2, LAMTOR4, LBH, LSM7, MAB21L2, MAP2K2, MRPL12, MRPS21, MZT2B, NAA10, NUTM2F, SULT1C3

Column: mmc1.pdf-1-NACA
Genes (24): NDUFA11, NDUFB11, NUMA1, PCBD1, PEBP1, PGLS, PILRB, POLD2, POLD4, PRAC2, RACK1, RBM39, RGL2, S100A13, SMS, SND1, SORD, SRSF6, TIMM13, TM7SF2, TMEM256, TRIR, UQCC3, VSTM2L

Column: mmc1.pdf-3-GKN1
Genes (41): AHCY, ALKBH7, APRT, AZGP1, C19orf53, CBFA2T2, CCDC85B, CD320, CDK5RAP3, CIRBP, COX5B, DNPH1, EEF2, EIF3B, ERP29, FAU, FLNB, GLUD1, HOXB13, HSD17B6, HSP90AA1, HSPA8, IGFBP2, KIF22, KLK11, KLK2, LAMTOR4, LBH, LSM7, MAB21L2, MAP2K2, MRPL12, MRPS21, MZT2B, NAA10, NACA, NDUFA11, NDUFB11, NUMA1, NUTM2F, SULT1C3

Column: mmc1.pdf-4-PCBD1
Genes (20): PEBP1, PGLS, PILRB, POLD2, POLD4, PRAC2, RACK1, RBM39, RGL2, S100A13, SMS, SND1, SORD, SRSF6, TIMM13, TM7SF2, TMEM256, TRIR, UQCC3, VSTM2L

Column: mmc1.pdf-6-NUTM2F
Genes (41): AHCY, ALKBH7, APRT, AZGP1, C19orf53, CBFA2T2, CCDC85B, CD320, CDK5RAP3, CIRBP, COX5B, DNPH1, EEF2, EIF3B, ERP29, FAU, FLNB, GLUD1, HOXB13, HSD17B6, IGFBP2, KIF22, KLK11, KLK2, LAMTOR4, LBH, LSM7, MAP2K2, MRPL12, MRPS21, MZT2B, NAA10, NACA, NDUFA11, NDUFB11, NUMA1, PCBD1, PEBP1, PGLS, PILRB, SULT1C3

Column: mmc1.pdf-7-POLD2
Genes (16): POLD4, PRAC2, RACK1, RBM39, RGL2, S100A13, SMS, SND1, SORD, SRSF6, TIMM13, TM7SF2, TMEM256, TRIR, UQCC3, VSTM2L

Column: mmc1.pdf-9-APRT
Genes (41): AZGP1, C19orf53, CBFA2T2, CCDC85B, CD320, CDK5RAP3, CIRBP, COX5B, DNPH1, EEF2, EIF3B, ERP29, FAU, FLNB, GLUD1, HOXB13, HSD17B6, IGFBP2, KIF22, KLK11, KLK2, LAMTOR4, LBH, LSM7, MAP2K2, MRPL12, MRPS21, MZT2B, NAA10, NACA, NDUFA11, NDUFB11, NUMA1, PCBD1, PEBP1, PGLS, PILRB, POLD2, POLD4, PRAC2, RACK1

Column: mmc1.pdf-10-RBM39
Genes (12): RGL2, S100A13, SMS, SND1, SORD, SRSF6, TIMM13, TM7SF2, TMEM256, TRIR, UQCC3, VSTM2L

Column: mmc1.pdf-11-Gene
Genes (18): ABCC4, ADAMTS18, AHCY, ALKBH7, APRT, AZGP1, B4GALT1, C19orf53, CBFA2T2, CCDC85B, DEGS1, ERP44, GKN1, HSP90AA1, HSPA8, MAB21L2, NUTM2F, SULT1C3

Column: mmc1.pdf-12-CD320
Genes (41): CDK5RAP3, CIRBP, COX5B, DNPH1, EEF2, EIF3B, ERP29, FAU, FLNB, GLUD1, HOXB13, HSD17B6, IGFBP2, KIF22, KLK11, KLK2, LAMTOR4, LBH, LSM7, MAP2K2, MRPL12, MRPS21, MZT2B, NAA10, NACA, NDUFA11, NDUFB11, NUMA1, PCBD1, PEBP1, PGLS, PILRB, POLD2, POLD4, PRAC2, RACK1, RBM39, RGL2, S100A13, SMS, SND1

Column: mmc1.pdf-13-SNHG7
Genes (8): SORD, SRSF6, TIMM13, TM7SF2, TMEM256, TRIR, UQCC3, VSTM2L

Column: mmc1.pdf-14-Gene
Genes (21): ABCC4, ADAMTS18, AHCY, ALKBH7, APRT, AZGP1, B4GALT1, C19orf53, CBFA2T2, CCDC85B, CD320, CDK5RAP3, CIRBP, DEGS1, ERP44, GKN1, HSP90AA1, HSPA8, MAB21L2, NUTM2F, SULT1C3

Column: mmc1.pdf-15-COX5B
Genes (40): DNPH1, EEF2, EIF3B, ERP29, FAU, FLNB, GLUD1, HOXB13, HSD17B6, IGFBP2, KIF22, KLK11, KLK2, LAMTOR4, LBH, LSM7, MAP2K2, MRPL12, MRPS21, MZT2B, NAA10, NACA, NDUFA11, NDUFB11, NUMA1, PCBD1, PEBP1, PGLS, PILRB, POLD2, POLD4, PRAC2, RACK1, RBM39, RGL2, S100A13, SMS, SND1, SORD, SRSF6

Column: mmc1.pdf-16-TIMM13
Genes (5): TM7SF2, TMEM256, TRIR, UQCC3, VSTM2L
